Paper: PMC3575489 (part 1 of 4)
Source: Rummagene, which extracts columns of genes from supplementary tables. Genes are given as human symbols even where the study used another organism, and not in the table's order.

Column: pone.0056761.s009.xls-genesets-ABCA2
Caption: permutation type was applied 1000 times. The 193 cancer-related gene set database reported in **Table S3**  Gene Set Enrichment Analysis (GSEA) of ECM3 versus non-ECM3 tumors and cancer-related gene set database. (XLS)  Click here for additional data file
Genes (133): A2M, AAMP, AATF, ABAT, ABCA4, ABCB1, ABCB10, ABCC1, ABCC3, ABCC4, ABCD2, ABCF1, ABCF3, ABCG2, ABHD2, ABI2, ABL1, ACAA1, ACAA2, ACACA, ACADSB, ACHE, ACO1, ACO2, ACOX1, ACP1, ACTA1, ACTB, ACTC1, ACTG1, ACTR1A, ACTR2, ACVR1, ACYP1, ADAM10, ADAM12, ADAM17, ADAR, ADCY1, ADD1, ADD3, ADGRB3, ADH1A, ADH1C, ADK, ADM, ADORA1, ADRA1A, ADRA1B, ADRB2, AEBP1, AGA, AGGF1, AGL, AGT, AHCY, AHR, AICDA, AIF1, AKAP1, AKR1B1, AKR1C3, AKR1C4, AKT1, AKT3, ALAS2, ALB, ALCAM, ALDOA, ALDOB, ALG3, ALK, ALOX12, ALPI, AMH, AMT, ANGPTL2, ANKRD17, ANPEP, ANXA1, ANXA5, APAF1, APC, APEX1, APP, ARAF, ARHGDIB, ARSA, ARSB, ASIC2, ATF1, ATF2, ATG12, ATP12A, ATP6AP1, ATR, B2M, B3GAT3, BAGE, BBS2, BCCIP, BCKDHB, BID, BIRC5, BMP1, BMP2, C1QA, CALM1, CASP3, CCR5, CD19, CD28, COL4A1, CPN2, CREBBP, CSNK2A1, DHCR7, DPM2, DUSP4, EGF, ENO1, GRK2, IL10RB, LTA, MMP1, NMRK1, PARP1, PCDH1, PPARA, PRDX6, PSMA1, RSL24D1, TLE5

Column: pone.0056761.s009.xls-genesets-ABCA2_1
Genes (150): ABCB1, ABCB7, ABCC3, ABL2, ACAA1, ACAA2, ACACA, ACACB, ACADL, ACAN, ACE, ACHE, ACO2, ACP2, ACSL4, ACTB, ACTC1, ACTN1, ACTR3, ACVR1, ACVR1B, ACYP2, ADAM17, ADAMTS1, ADAMTS2, ADCY1, ADCY2, ADCYAP1R1, ADD1, ADGRB1, ADH1B, ADH4, ADM, ADORA1, ADORA2A, ADRA1B, AFG3L2, AFP, AGPAT1, AGT, AGTR1, AGXT, AHR, AICDA, AK3, AKR1B1, AKR1C3, AKR1D1, AKT1, AKT2, AKT3, ALCAM, ALDH1A3, ALDH4A1, ALDOA, ALDOB, ALG5, ALKBH1, ALOX12, ALOX5, ALPL, ANPEP, ANXA2, AP2M1, APAF1, APC, APEX1, APH1A, APOA1, AR, ARAF, ARSB, ARSD, ASCL2, ASIC1, ASNS, ATF2, ATG3, ATM, ATP4A, ATP4B, AURKB, B4GALT7, BAD, BAG1, BAG4, BCKDK, BCL2, BCL6, BDKRB2, BHMT, BMP10, BMP4, BMP7, BTG1, BTG2, BTK, C1QB, CAD, CALM1, CALM2, CALR, CASP2, CASP3, CCND1, CCNE2, CCT8, CD2, CD300C, CD4, CDC42, CDKN1A, CLU, CNTFR, COL4A2, CREB1, CS, CTAG2, CYP11A1, DPM2, DST, DUSP6, DYRK4, EGF, EGFR, ELK1, ENO1, ENO2, ERAP1, ERBB4, ESR1, FAU, FDFT1, G6PD, GALNS, GNAS, IL11, KDM1B, KPNB1, LTBR, MMP10, MS4A1, MUC4, NAIP, NLRP3, PCDH18, PSMA2, PTGER3, RCC1, RND3

Column: pone.0056761.s009.xls-genesets-ABCA2_2
Genes (155): ABCB4, ABL2, ACAA2, ACACB, ACADM, ACAT1, ACE2, ACKR5, ACO1, ACOX1, ACP1, ACP5, ACTC1, ACTG1, ACTN2, ACTN4, ACVR1B, ACVRL1, ADAMTS5, ADAMTS8, ADCY3, ADH1A, ADH1B, ADH1C, ADH5, ADM, ADORA1, ADORA2A, ADORA2B, ADRA2A, AGPAT2, AGTR1, AGTR2, AGXT2, AKAP13, AKR1C4, AKT1, AKT2, AKT3, ALDH3A1, ALDH5A1, ALDOA, ALDOB, ALDOC, ALK, ALOX15, ALPP, AMOT, ANGPTL7, ANK1, ANXA3, ANXA9, AOC3, AP3D1, APC2, APEX1, APEX2, APOA2, APPL1, AR, ARSB, ARSD, ARSL, ASIC3, ATF1, ATF2, ATG5, ATM, ATP4B, ATP5F1A, ATP5F1E, ATRX, AXIN1, B4GALT1, BAD, BAIAP2, BAX, BCAR1, BCL2A1, BCL3, BDNF, BIRC2, BMP15, BMP5, BRAF, BRCA1, BRMS1, BTG1, BTG2, BUB1, C1QA, C1QC, CA1, CAD, CALD1, CALM2, CALM3, CALR, CANX, CBS, CCNA2, CCNG2, CD14, CD22, CD244, CD3D, CDC6, CDKN1A, CDKN1B, CETN1, CHUK, CLEC2B, CLUL1, COL4A3, CREB1, CRLF2, CRTAC1, CS, CXCR5, CYB5A, CYP11A1, CYP11B2, DNMT1, DUSP7, EGFR, EIF2AK3, ELK1, ENG, ENO3, EPS15, ERBB3, ESR1, FDPS, FH, FOS, FOXA2, FUCA1, G6PC1, GAGE1, GAPDH, GCLC, GLB1, GNB1, GPI, GRB2, HS3ST1, IL11RA, LPL, MMP11, MS4A2, NRG2, NUP214, PSMA3, TLE5, TNF

Column: pone.0056761.s009.xls-genesets-ABCA7
Genes (172): ABCC1, ACADL, ACADS, ACAT2, ACLY, ACOX1, ACP2, ACP6, ACSS2, ACTG1, ACTN1, ACTN3, ACTR2, ACVR1C, ADAM17, ADAR, ADCY3, ADCY4, ADH1C, ADH5, ADH6, ADORA2A, ADORA3, ADRA1A, ADRA2B, ADRB2, ADRB3, AGPAT2, AGPAT3, AKR1D1, AKT1, AKT2, AKT3, ALAS1, ALDH1A1, ALDH3B1, ALDOC, ALK, ALOX5, ALPG, AMD1, ANG, ANGPT1, ANGPT2, ANGPTL4, ANXA4, AOX1, APBA1, APH1A, APOE, APOL3, ARHGAP1, ARNT, ARSD, ARSL, ASAH1, ATG7, ATM, ATP5F1A, ATP5F1B, ATP5PO, ATR, AXIN1, AZGP1, AZU1, B4GALT2, BAD, BAG4, BAIAP3, BAX, BCL10, BCL2, BCL2L1, BCL6, BDKRB2, BGN, BMP1, BMP2, BMP6, BRAF, BRCA1, BTG2, BUB1, BUB1B, BYSL, C1QB, C1R, C3, CA11, CA12, CAD, CALM3, CAMK2N1, CANX, CAPN1, CASP2, CAV1, CCL11, CCND1, CCND2, CCNG1, CD19, CD226, CD247, CD36, CD3E, CD4, CD8A, CDC34, CDKN1B, CEBPA, CHEK1, CKS2, CLK2, COL4A4, CRADD, CREBBP, CSDE1, CSF2RA, CTH, CTTN, CYB5B, CYP11B1, CYP17A1, DAG1, DAXX, DLAT, DLG4, EIF4G2, ELK1, ENPP1, EPS8, ESR1, ESR2, FARS2, FCER1G, FGFR1, FLT1, FN3K, FOS, FSHR, FUCA2, GAA, GCLM, GNAS, GNGT1, GNS, GOLGA4, GPI, GRB2, GRHPR, HRAS, HS3ST2, IDH2, IL12A, KRT20, MAGEA1, MMP11, MRPL13, NCOA1, NR5A2, NRG1, NRG3, NUP98, PAK4, PCDHB10, PDS5B, PDX1, PSMA4, TNFRSF10A, TRDMT1, XIAP

Column: pone.0056761.s009.xls-genesets-ABCB10
Genes (176): ABCC2, ACADM, ACADSB, ACOX2, ACP3, ACP5, ACTN1, ACTN2, ACTR3, ACVR2A, ADAM8, ADCY4, ADCY5, ADD3, ADH1B, ADH4, ADH6, ADH7, ADRA1B, ADRA2C, AEBP1, AGER, AGPAT4, AGT, AGTPBP1, AGTR1, AKT3, ALAS2, ALDH1A1, ALDH2, ALDH3B2, ALPG, ANGPT1, ANXA5, APAF1, APBA1, APBB1, APC, APEX1, APH1A, APOE, AREG, ARG1, ARHGAP6, ARHGEF2, ARRB1, ARSL, ASAH1, ASCC3, ATF1, ATOX1, ATP1A1, ATP5F1B, ATP5F1C, ATP6AP1, ATR, AURKB, AXIN2, B4GALT3, B4GALT6, BAD, BAG1, BAK1, BCL2A1, BCL2L2, BECN1, BIRC5, BLNK, BMP10, BMP3, BMP7, BRCA2, BRD8, BRS3, BTG2, BUB1B, BUB3, C1QC, C1S, C4A, CA12, CA14, CAB39, CALM1, CAPN1, CARD11, CASP3, CASP8, CASP9, CAT, CAV2, CBR1, CCL15, CCL3, CCNA1, CCNE1, CD14, CD1D, CD274, CD3G, CD44, CD48, CD74, CD86, CDC37, CDH11, CDKN1A, CDKN1C, CDKN2A, CHEK2, CHUK, CITED2, COL4A5, CPS1, CSF3R, CTBP1, CTNNB1, CYB561, CYP11B2, DDIT3, DLD, DNMT1, ECHS1, ELK1, EMP1, ENPP3, EREG, ESR2, ESRRA, FARSB, FASN, FBP1, FCGR1A, FGFR3, FLNA, FLT4, FOS, GBE1, GGT1, GIP, GLB1, GNB1, GRB2, GRIN1, GUSB, HAO1, HK1, HMGA1, HMGCR, HRAS, HS3ST3A1, HSD11B1, IDH3A, IKBKB, IMPA1, ISL1, MAGEA12, MAPK1, MED14, MMP11, MMUT, NAIP, NCOA2, NR1H2, NRG3, PCDHB11, PDS5B, PRKACA, PRKCA, PSMA5, RHOA, RPL10, RUNX1T1, SLC14A1, TNFRSF10B, UBE2D1

Column: pone.0056761.s009.xls-genesets-ABCB11
Genes (176): ABCC3, ACADS, ACADVL, ACOX3, ACP3, ACP4, ACTN2, ACTN3, ACVR2A, ADCY5, ADCY6, ADCY7, ADGRB1, ADH1C, ADH6, ADH7, ADHFE1, ADRA1D, ADRA2A, ADRB2, AGPS, AGT, AGTR1, AGTR2, AHSG, AKAP12, ALDH2, ALOX12, AMT, ANGPT2, ANGPTL4, ANPEP, ANXA6, AOC2, APBB1, APC, APOE, AR, ARAF, ARHGEF1, ARRB2, ATF2, ATOX1, ATP1B1, ATP5F1C, ATP5F1D, ATP7A, ATXN3, AURKA, AXIN1, B4GALT5, BAG1, BAX, BCAR1, BCL2L1, BCL9, BHLHE40, BIRC2, BMP2, BMP4, BMP8A, BMPR1A, BUB3, C1D, C1R, C2, C5, CA13, CA2, CALM2, CAPN11, CASP1, CASP8, CBFA2T3, CBL, CBR3, CCL3, CCL5, CCNA1, CCNA2, CCNH, CCT2, CD151, CD2, CD247, CD276, CD8A, CDC42, CDC45, CDH1, CDK4, CDKN2A, CERK, CHEK1, CHEK2, CNTN1, COL1A1, COL4A6, CPB2, CPT1B, CREB1, CRK, CTBP2, CTNNB1, CTSD, CXCL10, CXCL13, CXCR5, CYBRD1, CYP11B1, CYP17A1, DAG1, DAXX, DDIT4, DHFR, DST, EGFR, EHHADH, ELK1, EMP2, ENO1, EPRS1, FANCG, FBP2, FCGR2A, G6PC1, GAB1, GABARAP, GADD45A, GAL3ST1, GATA3, GCKR, GNGT1, GOT1, GPX1, GRB2, GRIN2A, GSK3A, GSN, HADH, HAO2, HEXA, HMGA2, HNF4A, HRAS, HS3ST3B1, HSD11B2, HSD17B2, IDH3B, IDI1, IKBKG, IL10, IMPA2, JAK1, KDR, KRT15, MAGEA3, MAP3K3, MAPK3, MED1, MMP12, NR3C1, PCDHB12, PFKL, PIK3C3, PLIN2, PRKAR1A, PRKCB, PSMA6, RND3, RPL10A, SLC67A1, SNRNP200, TNFRSF10C, TRDMT1, TSPO

Column: pone.0056761.s009.xls-genesets-ABCB4
Genes (161): ABCC5, ACADSB, ACSL1, ACTN3, ACTN4, ACVR2B, ADCY5, ADCY7, ADCY8, ADH4, ADH7, ADRA2A, ADRB3, AGPAT2, AGTR2, AKAP3, AKR1A1, AKT1, ALDH1A3, ALDH1B1, ALPI, ANGPTL1, ANPEP, ANXA8, AOC2, AOC3, APBB2, APC, APLNR, APOE, APPL1, ARNT2, ARSD, ARVCF, ATP13A2, ATP2A1, ATP5F1D, ATP5F1E, ATP7B, BAK1, BCAR1, BCL10, BCL2, BCL2L2, BCR, BIK, BIRC3, BMP3, BMP5, BMPR2, BNIP3, BRCA1, BTRC, BUB1, BYSL, C1S, C3, CA14, CA3, CALM3, CAPN2, CARM1, CASP10, CBFB, CBL, CBLB, CCL1, CCL4, CCL7, CCNA1, CCNA2, CCNB1, CCT3, CD164, CD22, CD28, CD4, CD40, CD8B, CD93, CDC6, CDH2, CDIPT, CDK7, CDKN1A, CDKN2A, CDKN2B, COL10A1, COL3A1, CREBBP, CRKL, CSF2, CSNK1A1, CYP11A1, CYP11B2, CYP21A2, CYP4F2, DAXX, DDB2, DDOST, DEGS1, DLC1, DLL1, DNMT3A, DVL1, EBI3, EIF4B, ELANE, EMP3, ENO2, ENPP1, ERCC8, FCGR2B, FLRT3, FPGS, FPGT, GAA, GABARAPL1, GAD1, GALC, GAPDH, GOT2, GPX2, GRB2, GRIN2B, GSK3B, HADHA, HEXB, HRAS, HSD3B1, HYI, IDH3G, IGLL1, IL10RA, INPP1, JUN, KISS1, LIG1, LSS, MAGEA8, MAP3K5, MAPK7, MMP13, MSX1, MYO5B, NKX3-1, NOS1AP, NPM1, NR2F1, PCDHB13, PECAM1, PGAM1, PPARG, PSEN1, PSMA7, PTTG1, RHOA, RPL10L, TNFRSF10D, TPR, XYLT1

Column: pone.0056761.s009.xls-genesets-ABCB6
Genes (171): ABCC6, ACAT1, ACSL3, ACTN4, ACVRL1, ADCY6, ADCY9, ADH6, ADHFE1, AIF1, AKAP12, AKAP4, AKR1B1, AKT1, AKT2, ALDH3A1, ALG3, ALOX5, ANGPTL3, ANXA1, AOC3, APC, APLP1, ARG2, ARNT2, ARRB2, ARSL, ARTN, ASAH1, ATF1, ATP2A2, ATP2B1, ATP5F1E, ATP5PB, AVPR1A, AXIN1, B2M, BAP1, BCAT1, BCL2A1, BCL2L1, BCL2L2, BCL3, BCR, BMP4, BMP6, BNIP3, BOK, BRCA2, BUB1, C2, C5AR1, CA2, CA4, CACYBP, CAPN1, CAPN3, CASP8, CAT, CAV1, CBLB, CBLC, CCKAR, CCL11, CCL3, CCL4L1, CCL5, CCNA2, CCNB1, CCNB2, CCND1, CCR2, CCT4, CD2, CD24, CD34, CD40LG, CD44, CD8B, CDK5, CDKN2B, CDKN2C, CDS1, CEBPA, CHD4, CHEK2, COL11A1, COPS2, CSNK1A1, CSNK1D, CTNNB1, CXCR3, CYP11A1, CYP11B2, CYP4F3, DDB1, DDC, DDX18, DEGS2, DLL3, DNMT1, DNMT3B, DPAGT1, DUSP1, EIF4B, ELK1, ENO3, ENPP2, EPHB2, ESRRA, F11, F3, FAS, FCGR3A, FN1, FZD1, GAD2, GANAB, GCH1, GCK, GPX3, GRB7, GRIN2C, GYG1, HADHB, HMGN1, HRAS, HSD11B1, HSD3B2, HUS1, IDS, IFNA1, IL12B, INPP4A, ITGB1BP1, JAK1, KLK2, KRAS, KRT18, LCT, LIF, LIG3, LTA, MAGEA9, MAP1B, MAP2K1, MAPKAPK2, MDH1, MDH2, MECOM, MEF2A, MMP14, MVD, MYOD1, NRG4, PAH, PC, PCDHB14, PGK1, PGR, PPARGC1A, PPP1R9A, PSMB1, RAB11A, RARA, RB1, RPL11, SMN1, THBS1, TNFRSF11B, XYLT2

Column: pone.0056761.s009.xls-genesets-ABCB6_1
Genes (171): ABCG2, ACAT2, ACSL4, ACVR1B, ADCY6, ADCY9, ADGRB1, ADH7, AGPAT1, AKR1B1, AKR1C3, AKT1, AKT2, AKT3, ALDH3B1, ALDOC, AMFR, AMH, ANAPC1, ANGPT1, ANGPTL4, APC, APOE, ARHGEF2, ASCL1, ASCL2, ATF2, ATOX1, ATP2B4, ATP5MC1, ATP5PB, AVPR1B, AXIN1, AZU1, BAMBI, BAX, BCL2L1, BIN1, BLK, BMP5, BMP7, BNIP3L, BRCA1, BRIP1, C3, C5, CA3, CA5A, CALCR, CALR, CAMK2A, CAPN5, CAPNS1, CASP1, CBLC, CCKBR, CCL13, CCL21, CCL4, CCL5, CCNB1, CCNB2, CCND1, CCND2, CCNE1, CCNH, CCR3, CCT5, CD14, CD19, CD22, CD247, CD33, CD4, CD47, CDK13, CDK5R1, CDKN2D, CDS2, CFB, CHRM1, CHUK, CIB1, CIITA, COL14A1, COL4A2, CREBBP, CSNK1A1L, CXCR5, CYP17A1, DDB2, DDX18, DDX23, DPM1, DSC2, DST, DTX1, DUT, EDN1, EIF4E, ENPP3, ENPP7, EPX, ERBB2, ESR2, F12, FASLG, FBP1, FCGR3B, FHL2, FJX1, FOS, FOSL2, FOXN3, GBA3, GCLC, GGH, GJA1, GLA, GMDS, GPX4, GRIN2D, GYG2, HBEGF, HRAS, HSD11B2, HSPB1, IDUA, IFNA10, IFNG, IGF1R, IL12RB1, IL20RB, INPP4B, ITGA1, JUN, LCMT2, LDLRAD4, MAGEE1, MAN2C1, MAP2, MAP2K1, MAP2K3, MAP2K4, MAPT, MBD2, MDH2, MDM2, MEF2B, MMP14, MVK, NASP, NOD2, NR1D2, NRTN, OGDH, PCDHB15, PKLR, PRKAA1, PSMB2, RAB13, RBBP8, RPL12, RXRA, SDS, SOCS7, SSTR2, TANK, TAT, TNFRSF12A, VEGFA

Column: pone.0056761.s009.xls-genesets-ABCB7
Genes (166): ABL1, ACOX1, ACSL5, ACVR1B, ADCY7, ADGRB1, ADHFE1, ADORA2A, AGPAT2, AKR1C1, AKT3, ALDH3B2, ALPL, AMHR2, ANG, ANGPT2, ANP32A, ANPEP, ANXA1, APC2, ARNT2, ARTN, ASGR2, ATP4A, ATP5MC1, ATP5MC2, AVPR2, AXIN1, BAD, BAX, BCL2, BCL2L2, BGLAP, BHMT, BIRC2, BLZF1, BMP6, BMP8B, BMX, C3, C3AR1, C6, CA12, CA4, CA5B, CAMK2B, CAPN6, CAPNS2, CASR, CAT, CCL15, CCL4, CCNB2, CCND1, CCND2, CCND3, CCNH, CCR1, CCR4, CCS, CCT7, CD226, CD28, CD34, CD3D, CD40, CD44, CD48, CD58, CDIPT, CDK6, CDKN3, CHAT, CHRNA1, CIDEA, COL15A1, CRADD, CREB1, CSNK1D, CST7, CYP19A1, DDX41, DPF2, DSP, DTX2, DUSP1, EDNRA, EGF, EHHADH, EIF4E2, EPX, ERBB3, ERCC1, F2, FBP2, FCER1G, FCGRT, FLAD1, FUT4, FUT8, GADD45A, GBE1, GCLM, GLB1, GMPPA, GNAI1, GOT1, GPX5, GRB2, GYS1, HSD17B2, HSD3B1, HSPB1, HSPB2, IFNA13, IGHMBP2, IL12A, IL12RB2, IL17A, IL2, INPP5A, ISG15, ITGA11, ITGB1, KDSR, LCT, MAD2L1, MAGI1, MANBA, MAP2K1, MAP2K4, MAP3K1, MAPK3, MARS2, MBD4, MCF2, MED14, MEF2C, MMP14, MTHFD1, NAXE, NCK2, NOD1, NOS1, NQO1, NR1H2, PCDHB16, PGR, PHLDA3, PRKAA2, PSMB3, RAB1A, RHOA, RPL13, SDHA, SPR, SSX1, STAR, THRA, TNF, TNFRSF14, TP53, TPI1, UNG, VEGFB, YARS1

Column: pone.0056761.s009.xls-genesets-ABCB8
Genes (159): ACADSB, ACOX2, ACSL6, ACVR1C, ADCY8, ADGRB1, ADORA2B, AGPAT3, AKR1A1, AKR1C2, AMOTL1, ANAPC1, ANGPTL3, ANP32B, AOC2, ARAF, ARFIP2, ARHGAP5, ARHGAP8, ARHGEF1, ASCL1, ATP5F1B, ATP5MC2, ATP5MC3, AZU1, BAG1, BAMBI, BCL2, BCL2A1, BDKRB1, BDNF, BFAR, BGLAP, BMP1, BMP7, BNIP3, BTK, BYSL, C3, C4BPA, C6orf15, C7, CA5A, CA6, CA9, CAMK2D, CAPN7, CASP1, CAV1, CBS, CCL16, CCNA1, CCNB3, CCND1, CCND2, CCND3, CCNE1, CCR2, CCR5, CCS, CCT8, CD33, CD36, CD3D, CD3E, CD40LG, CD80, CDC16, CDC7, CDK7, CDKL1, CDR2, CHKA, CHRM1, CHUK, CIDEB, COL16A1, CSDE1, CSF1, CSNK1E, CTBP1, CTSB, CYP1A1, DDX47, DFFA, DVL1, EDNRB, EGFR, EGR1, EIF4E, EIF4E2, ERBB4, ERCC3, F2R, FASTKD4, FCGR3A, FLT1, G6PC1, GAL3ST1, GCK, GFPT1, GGT1, GMPPB, GOT2, GSK3B, GSS, GYS2, HIC1, HNRNPAB, HRAS, HSD17B3, HSD3B2, HSPB2, IFI6, IFITM1, IFNA14, IL12B, IL13, IL2RA, INPP5A, ITGA2, KDR, KLK2, LCT, MAP2K2, MAP2K4, MAP2K6, MAPK3, MAPK8, MAT1A, MCM4, MED17, MEF2D, MMP14, MOGS, MSN, MTHFD1L, MTMR1, NAGLU, NEU1, NQO2, NR1H3, OPTN, PCDHB2, PLXNB2, PPP3CA, PRKAB1, PSMB4, PTGER3, PYGO2, RAB2A, RORC, RPL13A, SDHB, SSX2, THRA, TNFAIP3, TNFRSF19, ZMYND11

Column: pone.0056761.s009.xls-genesets-ABCB9
Genes (159): ACOX3, ADCY9, ADGRB1, ADIPOQ, ADRA1A, AGPAT4, AHR, AKR1C3, ALDH1A1, ANGPTL4, ANXA5, AOC3, ARHGEF12, ARPC1B, ASCL2, ASH1L, ATP5MC3, ATP5PD, ATP6V0A2, BAD, BAIAP2, BDKRB2, BGLAP, BHLHE40, BID, BMAL1, BMP1, BMP10, BMP15, BMP2, BMP8B, BRAF, BST2, C4BPB, C8A, CA5B, CA7, CAMK1, CAMK2G, CAPN9, CARD10, CASP2, CASP9, CCL1, CCL17, CCL2, CCNA2, CCND2, CCND3, CCNE1, CCNE2, CCNG1, CCR3, CCR9, CD163, CD36, CD37, CD3E, CD3G, CD58, CD72, CD86, CD99, CDKL2, CDKN1A, CENPA, CES1, CETN2, CHDH, CHKB, CHRM2, COL18A1, CRISP1, CRKL, CSF2, CSNK1A1, CSNK1G2, CTNNA1, CTSL, CUL1, CYBA, CYP1A2, DDX5, DDX50, DUSP1, EGR3, EIF4EBP1, ENO1, EP300, ERBB3, ERCC4, ERCC8, ERRFI1, F5, FABP1, FEN1, FLT4, FYN, GALC, GAPDH, GLS, GPI, GSTA1, HIF1A, HK1, HPD, HPGD, HSD17B8, HYAL2, IFI16, IFNA16, IFNAR2, IKBKB, IL12RB1, IL13RA1, IL2RB, INPP5B, IRAK1, ITGA2B, KMT2A, KRAS, LPO, MAGI1, MAN1A1, MAP2K1, MAP2K3, MAP2K4, MAP3K1, MAPK8, MAT2B, MCM6, MMP15, MTHFD2, MTMR2, MUC1, NEU1, NEU2, NGF, NR1I2, NTRK1, PCDHB3, PGM1, PMVK, PPP3CB, PRKAB2, PSMB5, PTGER3, RAB26, REPS2, RIPOR3, ROR1, RPL14, SDHC, SLC7A5, TESK1, THEMIS2, THRB, TNFRSF1A, TRIM22

Column: pone.0056761.s009.xls-genesets-ABCB9_1
Genes (154): ACSL1, ADA2, ADCY9, ADRA1B, AKR1A1, AKR1C4, AKT1, ALDH1A2, ANGPTL4, ANKRD17, ANP32E, AOX1, ARHGEF4, ARPC2, ASH1L, ATP5ME, ATP5PD, ATP6V0D1, ATP6V1A, AZU1, BCAR1, BCL2L1, BDKRB2, BDNF, BIK, BIRC5, BMAL2, BMP1, BMP15, BMP2, BTG1, BTK, C3AR1, C5, C8B, CA6, CA8, CAPNS1, CARD11, CASK, CASP3, CAT, CCL11, CCL18, CCND1, CCND3, CCNE2, CCNF, CCNG2, CCR4, CD2, CD22, CD247, CD3G, CD4, CD58, CD6, CDC42, CDH1, CDKN1A, CDKN1B, CDS1, CHEK2, CHKA, CHRM3, CHST1, CHUK, CIB1, CLU, COL1A1, CP, CPT1A, CRY1, CSF3, CSK, CSNK1D, CSNK1G3, CTNNB1, CTSS, CUL2, CYGB, CYP1B1, DDX52, DMAP1, EDA2R, EHF, ELK1, ERCC5, ESR1, F8, FASLG, GAPDHS, GBA1, GLS2, GRB2, GSTA2, GUSB, HK2, HSD11B1, HSD3B1, HSP90AA1, HSPA1A, ID3, IFI27, IFNA17, IFNG, IL12RB2, IL13RA2, IL2RG, INPP5E, ITGA3, JUN, KAT2A, LBP, LPO, LTA4H, MAN1B1, MAP2K1, MAP2K2, MAP2K4, MAP2K6, MAP3K14, MAPK3, MCM3, MCM7, MED14, MMP15, MTMR6, MTR, MYL2, NEU2, NEU3, NGFR, NME6, NR1I3, PCDHB4, PDGFA, PHKA1, PHKA2, PIK3CA, PPARG, PPP3CC, PRKAG1, PSMB6, RAB27A, RPL14, RRAGA, SC5D, SDHD, SHC1, STC2, TNFRSF1B, VEGFD, XPC

Column: pone.0056761.s009.xls-genesets-ABCB9_2
Genes (156): ACSL3, ADRA1D, ADRB1, AKR1B1, AKR1D1, ALDH1A3, ANXA4, AP1S1, APOA1, ARHGEF6, ARPC3, ATIC, ATOH1, ATP5ME, ATP5PF, ATP6V1A, ATP6V1B1, BAX, BCL2, BIRC2, BMP10, BMP2, BMP3, BMP4, BNIP1, BNIP3, BRAF, BUB1, C5AR1, C9, CA1, CA7, CA9, CACNA1D, CARD14, CASP4, CASP9, CAV1, CCL11, CCL13, CCL19, CCL2, CCND2, CCNE1, CCNH, CCR5, CD14, CD28, CD3E, CD4, CD47, CD6, CD80, CD99, CDC42, CDH1, CDH11, CDKN1B, CDS2, CEBPB, CFLAR, CHKB, CHRNA1, CHUK, CLC, CNTNAP3, COL1A2, CPT1B, CRY2, CRYAA, CRYAB, CSNK1E, CTSK, CUL3, CXCL10, CYBRD1, CYFIP2, DDX54, DGKK, DHH, ERBB2, ERCC8, ERF, ESR2, ETS1, EXO1, F11R, F9, FADD, FAS, FASN, FOXN3, FYN, GAPDHS, GLA, GLUD1, GSTA3, GYS1, GZMB, HDAC1, HK3, HLA-A, HSD11B2, HSD3B2, HSP90AA1, IFI30, IFNA2, IL4, INPPL1, ITGA4, JAK2, JUNB, KDR, KIR2DL1, LEF1, MAOA, MAP2K1, MAP2K2, MAP2K6, MAP3K1, MAP4K2, MAPK1, MAPK8, MCM4, MED17, MGAT1, MMP16, MPO, MRE11, MTOR, MYL3, NAA10, NAIP, NEU3, NEU4, NR1I2, NR2C2, OAS1, PCDHB5, PDGFRA, PHKA2, PHPT1, PIK3CA, PIK3R1, PPP1CA, PRKACB, PRKAG2, PSMB7, RAB27B, RPL14, SHC3, SPEG, SQLE, SUCLA2, TNFRSF21, TXLNA

Column: pone.0056761.s009.xls-genesets-ABCC13
Genes (155): ACSL4, ADRB1, AKR7A2, ALDH1A1, ALDH1B1, AP3M2, APC, APOA1, APPL1, ARHGEF7, ARPC4, ATP2B4, ATP5MF, ATP5PF, ATP6V1B2, ATXN3, BCL2, BIRC2, BIRC3, BMP1, BMP15, BMP2K, BMP8B, BNIP2, BRCA1, BTRC, BUB1B, C6, CA12, CA8, CALCRL, CALM1, CARM1, CASP6, CAV2, CCL1, CCL14, CCL15, CCL2, CCL3, CCND1, CCND3, CCNE2, CCR6, CCR7, CD4, CD40LG, CD48, CD55, CD86, CD8A, CD99, CDC14A, CDC42, CDH12, CDK2, CDK4, CDKN1A, CDKN1C, CFLAR, CHRNA2, CHUK, CISH, CLK1, CNTNAP4, COL3A1, CPS1, CPT2, CREBBP, CRYAB, CSF1, CSF2, CSNK2A2, CTSL, CUL4A, CXCL11, CYP11B1, CYP21A2, DDB1, DDX56, DGKA, DHCR24, DIO1, E2F5, ERBB3, ESR1, ETS2, FAM3B, FAS, FBXW11, FEN1, FGA, FGFBP1, FKBP4, FOXO3, GCK, GLB1, GLUL, GRB2, GSTA4, GYS2, HCST, HDAC2, HLA-B, HNF4A, HSD17B4, IFI35, IFNA21, IGFBP3, IL15, IL4R, IPMK, ITGA5, KAT2B, KHK, KIR2DL2, LTA, LY96, MAOB, MAP2K2, MAP2K7, MAP3K5, MAPK1, MAPK14, MAPK3, MAPK7, MCM5, MGAT2, MLST8, MMP16, MSH3, NEU4, NOD1, NOS2, NOS3, NR2E1, PCDHB6, PFN1, PHKB, PIK3CA, PIK3R1, PLA2G4A, PLCG1, PPP1CB, PRKACG, PRKAG3, PSMC1, RFK, RGL2, RPL15, SRD5A1, SUCLG1, TARP, TNFRSF25, VKORC1

Column: pone.0056761.s009.xls-genesets-ABCC13_1
Genes (149): ACSL5, ADRB2, AKR7A3, ALDH1A2, ALDH2, APOA2, AR, ARHGEF2, ARPC1A, ARPC5, ATP5MF, ATP5MG, ATP6V1C1, ATP7A, AZU1, BCL2A1, BCS1L, BIRC3, BMP10, BMP2, BMP3, BNIP3, BRCA2, BRD8, BUB3, C7, CA9, CALM2, CASP1, CASP7, CASR, CAV3, CCL11, CCL15, CCL2, CCL20, CCL5, CCNA2, CCNH, CCR7, CD1D, CD3G, CD40, CD44, CD53, CD69, CD8A, CD8B, CDC16, CDH1, CDH13, CDK4, CDK5R1, CDKN1B, CDKN2A, CER1, CFLAR, CGN, CHRNA3, CHUK, CLCF1, CLK2, COL5A1, COMT, CRAT, CREB1, CSF2, CSNK1A1, CSNK2A1, CSNK2B, CTH, CUL5, CXCL10, CXCL12, CXCL9, CYP11A1, CYP11B2, CYP24A1, DDB2, DGKB, DHFR, DNAJA1, DUOX1, ERBB4, ESR2, ETV1, FAM3C, FASLG, FGB, FN1, GABRA6, GAS1, GMPS, GOT1, GSTM1, HES1, HIF1A, HK1, HLA-A, HLA-C, HSPA1A, IFI44, IFNA4, IL15RA, IL5, ISYNA1, ITGA6, KIF20B, KIR2DL3, LCT, MAP2K3, MAP3K1, MAP3K7, MAPK11, MAPK8, MASP1, MCM6, MGAT3, MKNK1, MMD, MMP16, MPI, MPO, MTOR, MXD3, MYD88, NR2C2, NR2F1, PCDHB9, PDE2A, PDS5B, PHKG1, PIK3R1, PLA2G1B, PLCG1, PLPP1, POLB, PPP1CC, PRKAR1A, PRL, PSMC2, PTCH1, RAB31, RPL15, RPS6KA1, SCD, SRD5A2, STAT4, TYR

Column: pone.0056761.s009.xls-genesets-ABCC5
Genes (152): ACSL1, ADGRB1, ADH1A, ADRB3, AGFG1, ALDH1A1, ALDH1A3, ALDH3A1, APOA4, AREG, ARIH2, ARNT, ARPC1B, ATP5MF, ATP5PO, ATP6V1C2, ATP7B, BCL2L1, BCL9L, BMP15, BMP3, BMP4, BOP1, BSG, BTG2, C8A, CALM3, CAMK2G, CASP1, CASP8, CCHCR1, CCKAR, CCL11, CCL16, CCL2, CCL21, CCNA1, CCND1, CCR8, CD2, CD3D, CD55, CD58, CD80, CD8B, CDAN1, CDC42, CDH1, CDH13, CDH15, CDK5RAP1, CDK6, CDKN2B, CHRNA4, CHUK, CLDN1, CLIP1, CLK4, CMKLR1, CNTF, COL1A1, COL5A1, COL5A2, CPS1, CREBBP, CSF3, CSNK1A1L, CSNK2A1, CTSB, CXCR4, CYP11B2, CYP19A1, CYP1A1, CYP26A1, DAO, DBH, DDIT3, DGKD, DHFR, DKC1, DUOX2, EGR1, EIF4G2, EREG, ESRRA, ETV3, FADD, FAS, FASLG, FGG, FOXC2, GAB2, GADD45A, GLI1, GLS, GLS2, GOT1, GOT2, GSTM2, HBEGF, HES5, HIF1A, HK2, HLA-B, HLA-C, HRAS, HSP90AA1, IFI44L, IFNA5, IL16, IL5RA, ITGA7, KIF20B, KIR2DL4, MAP2K4, MAP3K12, MAP3K9, MAPK12, MDM2, MGAT4A, MKNK2, MME, MMP16, NFKB1, NKTR, NMRK2, NR1I3, NR2F2, ORC1, PDE3A, PFKFB1, PHKG2, PHOX2B, PLA2G2A, PLCG1, PLPP3, PPP1R2, PRDX1, PRKAR1B, PSMC3, PTGDR, RAB33A, RAF1, RFC3, RPL17, SHC1, SLC25A1, STS, TRAF1, TYK2, XIAP, XRCC6

Column: pone.0056761.s009.xls-genesets-ABCC6
Genes (148): ACSL3, AGTR1, AKT1, ALDH1A2, ALDH1B1, ALDH3A2, APOC3, ARHGEF1, ARL1, ARPC1B, ATM, ATP5MG, ATP6V1D, BCL6, BMP10, BMP2, BMP4, BMP5, BRAF, C8B, CACNA1B, CALML3, CASP1, CASP2, CASP9, CCKBR, CCL17, CCL2, CCL23, CCL4, CCND2, CCR9, CCS, CD28, CD59, CD86, CD8B, CDC14A, CDC25A, CDH15, CDH17, CDK5RAP2, CDKN1A, CDKN2C, CERT1, CHRNA5, CLDN10, CNTFR, COL1A1, COL5A3, CP, CREB1, CREBBP, CRK, CSNK1D, CSNK2A1, CSNK2A2, CSPG5, CTBP1, CTH, CTSD, CXCR5, CYP1A1, CYP1B1, CYP27A1, DBT, DCC, DGKE, DLD, DMAC2L, DMC1, DUSP1, EGFR, ELP1, EP400, ESRRA, ESRRB, ETV6, FECH, FGF10, FGF8, FOS, FZD7, GADD45A, GLI2, GLS2, GOT2, GPI, GRN, GSTM3, GTPBP1, HK3, HLA-C, HLA-DMB, IFIH1, IFNA6, IGF1, IL17A, INS, ITGA1, ITGA8, ITPKA, JAG1, KIR2DL5A, KLKB1, LAMA5, MAP2K5, MAP3K2, MAPK13, MAPK14, MGAT4B, MLH1, MMP17, MPHOSPH6, MRTO4, MS4A1, MYC, NEU1, NFKBIA, NFKBIB, NR2F6, PAXIP1, PCNA, PDE3B, PDPK1, PFKFB3, PLA2G2E, PLPP2, PMP22, PPP1R3A, PPP2CA, PRDX2, PRKAR2A, PRKCA, PSMC4, PTGDS, RAB3A, RAD17, RFC4, RPL17, SHC1, SPTA1, SULT1E1, TMEM50B, TNFRSF6B, TRA, TRAF2, TRIB1

Column: pone.0056761.s009.xls-genesets-ABCD1_hCG_2042779_LOC648897_LOC651123_LOC731115_LOC731915
Genes (149): ACSL4, ADH1B, ADISSP, AKT2, ALDH2, ALDH3B1, AQP7, ARPC1B, ARTN, ATF7IP, ATP2A1, ATP5IF1, ATP5PO, ATP6V1E1, BAG1, BMP3, BMP5, BMP6, C3AR1, C5, C8G, CACNA1A, CACNA1C, CALML6, CAPN2, CASP2, CASP9, CAT, CBFA2T2, CCL18, CCL24, CCL5, CCNE1, CD27, CD33, CD4, CD63, CD99, CDC14B, CDC25A, CDC25B, CDC42, CDH18, CDH2, CDH5, CDK5RAP3, CDKN1A, CDKN1B, CDKN2D, CEBPB, CELSR1, CFLAR, CHRNA6, CLDN10, COL6A1, CREBBP, CSF3, CSK, CSNK1A1, CSNK1E, CSNK2A1, CSNK2B, CTBP2, CUL1, CXCL1, CXCR5, CYP1A2, CYP27B1, CYP2E1, DCT, DDIT3, DENR, DGKG, DMGDH, EPHX2, ERCC1, ERCC2, ESRRG, FKBP5, FLI1, FLT3LG, FMO3, GAS1, GLI3, GLS, GLUD1, GNG11, GPT, GRB2, GSTM4, HK1, HK2, HLA-C, HLA-DOA, HSPA4, IFIT1, IFNA1, IFNA7, IKBKB, IL17B, INS, ITGA9, ITGB1, ITPKB, JAG2, JUN, KIR2DL5B, KNG1, LAMB1, MAP2K6, MAP3K3, MAPK14, MAPKAPK2, MGAM, MGAT5, MMP19, MPHOSPH9, MSH2, NEU2, NGF, NQO1, NR3C1, PEX11B, PFKFB4, PIK3CA, PLA2G3, POU3F1, PPP2CB, PRDX5, PRIM1, PRKACB, PRKAR2B, PRKCB, PSMC5, PTGER1, PTPRC, PYGL, RAB3B, RELA, RPL17, SHPRH, SMPD1, SOS1, SPTB, SULT2A1, THEM4, TRAF3, TRD, VDR

Column: pone.0056761.s009.xls-genesets-ABCD2
Genes (142): ACSL5, ADGRB1, ADH1C, ALDH3A1, ALDH3B2, ARPC2, ATP1B3, ATP2A2, ATP6AP1, ATP6V1F, BAX, BMP4, BMP6, BMP7, C3, CACNA1H, CAP1, CAPZA1, CASP3, CAV1, CBFA2T3, CCKBR, CCL13, CCL19, CCL25, CCN2, CCNE2, CCNG2, CCR1, CD14, CD36, CD3D, CD46, CD68, CD7, CDC25B, CDC25C, CDC42, CDH1, CDH2, CDH3, CDK4, CDKN1C, CDKN2A, CFTR, CHGA, CHRM1, CHRM2, CHRNA7, CHUK, CLDN11, CNR1, COL1A1, COL6A2, CREBBP, CRK, CSNK1A1L, CSNK1G2, CSNK2B, CTNNA1, CTNNB1, CUL2, CYP1B1, CYP2A13, CYP7A1, DDC, DGKH, DKK1, EDN1, EIF2AK2, EPHB2, EPX, ERCC2, ERCC3, FOS, GAMT, GAS7, GDF10, GLS2, GLUL, GNA12, GPT2, GRN, GSC, GSK3B, GSTM5, HDAC1, HK2, HLA-DOB, HLA-E, HSPD1, IFIT1B, IFNA10, IFNA8, IKBKG, IL17C, IRF2, ITGAE, JUN, KIR2DS1, LAMB2, LFNG, LPL, MAP2K7, MAPK1, MAPK3, MAPKAPK5, MINPP1, MSH3, NEU3, NGFR, NR4A1, PFKM, PGM1, PIK3R1, PIK3R5, PLA2G4A, POU3F3, PPP2R1A, PRDX6, PRKACG, PRKCA, PROC, PSMC6, PTGER2, PTPRB, PYGM, RAB4A, RAD51, RAF1, RFC1, RIPK1, RPL18, RPN1, SMPD2, TEP1, TFRC, TLN1, TNFRSF9, TP53, TRAF5, UGT1A1

Column: pone.0056761.s009.xls-genesets-ABCD4
Genes (142): ACSL6, ADH4, ALDH3A2, ALDH4A1, ALDH9A1, ARPC3, ATP2A3, ATP6V0A1, ATP6V1G1, BAP1, BCL2, BMP5, BMP7, BMP8A, C4A, CACNA1S, CAPZA2, CASP4, CAV2, CBL, CBLC, CBLN1, CCKBR, CCL2, CCL26, CCNG2, CCR3, CD36, CD3E, CD4, CD55, CD69, CDC25C, CDC45, CDCA8, CDH15, CDH3, CDKN2A, CDSN, CHGA, CHRM2, CHRNB1, CLDN14, CLDN7, CNR2, COL18A1, COL1A1, COL6A3, COX11, CRADD, CRKL, CSF2, CSN2, CSNK1D, CSNK1G3, CSNK2A2, CTNNA2, CUX1, CXCL1, CYP19A1, CYP2A6, CYP7B1, DGKQ, DLL1, DMPK, DOCK1, DUSP1, ECH1, EDN2, ERCC3, ETV4, FBH1, FOSB, FOXM1, FXN, FXR2, GDF11, GLUD1, GMNN, GNA13, GSK3B, GSS, GSTO2, HAL, HDAC2, HHIP, HK3, HLA-DPA1, HLA-G, HRG, HSPE1, IFIT2, IFNA13, IFNG, IL25, ITGAL, JUN, KIR2DS2, LAMC1, LCP2, MAML1, MAP2K1, MAP3K1, MAPK1, MAPKAPK2, MAX, MIOX, MMP2, MSH6, NEU4, NR4A2, PDGFRA, PFKP, PGM3, PLA2G5, POU4F1, PPP2CA, PPP2R1B, PRKAR1A, PRKCB, PROS1, PSMC6, PTGER4, RAB5A, RAD9A, RALGDS, RASA1, RGCC, RPL18A, RPN2, RRM1, RXRG, SELL, SLC37A4, SPTLC1, STRADA, TANK, TAT, TERF1, TNFSF10, TRAF6, TTN

Column: pone.0056761.s009.xls-genesets-ABCD4_1
Genes (142): ACER3, ADH6, ALDH5A1, ALDH9A1, ALDOA, ALPI, ARPC4, ATP2B1, ATP6V0A2, ATP6V1G2, BCL2, BCL2L1, BLVRB, BMP6, BMP8A, BMP8B, CACNB1, CASP1, CASP5, CAV2, CBLB, CCL20, CCL25, CCL3, CCNH, CCR8, CD3G, CD44, CD59, CD69, CD7, CD9, CDC27, CDC6, CDH2, CDH4, CDK2, CDKN2B, CEACAM1, CHRM3, CHRNB2, CHUK, CLDN15, CLU, COL1A1, COL2A1, COL4A3, COL8A1, CPT1A, CRHR1, CRLF2, CSF3, CSNK1E, CSNK2B, CTLA4, CTNNA3, CTSD, CYCS, CYP2A7, CYP2C9, DDB1, DGKZ, DLG4, DLL3, DPP4, DRD1, DUSP6, EIF2AK2, ENO1, ERCC4, EREG, ESCO1, ETV6, FOSL1, FPGS, FTH1, GATM, GDF15, GJD2, GK, GLRX2, GLUD2, GNA15, GPX5, GSTP1, HDAC3, HLA-DPB1, HRAS, IFIT3, IFNA14, IFNW1, IGF1R, IGFBP4, IHH, IL17F, INS, ITGAM, KIR2DS3, LAMC2, LDHA, LMNA, MAML2, MAP2K2, MAP3K1, MAPK1, MAPK12, MAPK3, MAPKAPK3, MEF2A, MEF2C, MMP2, MTOR, NADSYN1, NR2E1, NR5A1, OCRL, OGG1, PLA2G6, PMM1, POU4F2, PPP2CA, PPP2R2A, PRKAR1B, PSMD1, PTGFR, PYGB, RAB5B, RPA1, RPL19, RPUSD2, RRM2, SERPINC1, SHC1, SPTLC2, ST6GAL1, SYT1, TERF2IP, TNF, TNFSF14, TPO, TUBA4A, UGT1A6
